Paper: PMC5442838
Source: Rummagene, which extracts columns of genes from supplementary tables. Genes are given as human symbols even where the study used another organism, and not in the table's order.

Column: SCT3-6-1070-s005.docx-0-Antibody
Caption: Supporting Information  Click here for additional data file
Genes (8): CD14 CD19 CD34 CD44 NT5E PECAM1 PTPRC THY1
